Source: Rummagene, which extracts columns of genes from supplementary tables. Genes are given as human symbols even where the study used another organism, and not in the table's order.

Genes (845): FLI1 COL25A1 ALDH3B2 WWTR1 INPP4B KIAA1328 TRIP4 PDCD1LG2 JCHAIN KCNU1 SMYD3 IFT88 CHD2 ACAN PDZRN3 EYS HACL1 ZBTB16 KCNJ6 HERC1 ACADSB TM2D2 SH2D4B JARID2 GMEB1 PCDH9 SEMA3E PRMT8 OAT ABTB2 FRAS1 TKFC ASB7 SMCO2 UBE2D3 GPC3 ICA1L RIMS2 PEX11A DOCK9 STON1-GTF2A1L CABCOCO1 SEL1L2 FRMD4A MGAT4C SPAG1 DPH6 GRAMD2B MTMR4 METTL24 GCM1 ARHGAP21 SDK1 SLC4A4 L3MBTL4 FER1L6 CSNK1G1 NRXN3 PC TSKU SETD5 GRID2 KAZN UNC13C HPSE2 ZBTB44 C1orf198 MBNL1 GPR158 SPTLC3 ARPC1A UBE2E1 TEAD1 ANKRD26 SAMD12 ITGA1 PPP2R3C MUSK RBFOX1 LMTK2 ZFPM2 CRISP1 COMMD7 SPSB4 PALLD NRG3 SESTD1 RAB6B UBXN11 MKLN1 DOCK2 KIF17 FAM135B HMCN1 ABHD10 ASB4 USP34 TP53RK ATP9A CFAP299 TACC2 ZBTB38 CD59 FBXW7 SLCO3A1 MCTP1 TMEM232 DNA2 BMPR2 COLGALT2 TUBGCP2 THSD4 DSCAML1 SPRYD3 ITIH5 USP25 PEX6 B3GLCT CAMK1D FOXJ3 TUBGCP6 WDR11 RALYL TRIM69 PLA2R1 CELF2 RWDD1 ZFC3H1 ZFYVE9 PITPNM3 GRID1 CREB5 KCNMB2 PDE3B IGFBP7 TMX3 METAP2 DSE CFAP61 KIAA1217 CPNE4 SPAG16 CHST9 NCEH1 KCNK13 CRACR2A ESCO1 ATAD2 ATRNL1 PDE4D PTPRG CD44 PRDM10 CA10 WT1 ZCWPW2 WAC GABRA3 PPTC7 STK3 CLEC5A GRM7 MFSD6 DEPTOR GRM5 HDLBP EXOC4 DZANK1 TSC22D2 SAMD4A PLD1 ZKSCAN5 STARD13 RELN BBS12 ELMO1 SERGEF KIAA1143 TSPAN14 MRTFB GRIA2 PCLAF CDKAL1 ZBTB20 ZNF365 SGCZ ARHGEF12 LIPN ANXA3 GJA3 NOA1 TGM4 ZMYND12 CHCT1 ARHGEF38 CCT2 HMBOX1 ADGRL3 TRAPPC3L SLC25A40 DYDC1 RBM33 KIF20B KANK1 DOCK8 ADAMTS3 ZFP64 PTPRC AKAP9 EDNRB VTI1A ULK4 EPHB2 DYNC1I1 SORCS1 KLHL18 GINS3 YBEY COL19A1 NECTIN3 C8orf34 WIF1 PNLIPRP3 TCHP MORN3 POLE BCAS3 PTPRD TASOR2 ESRRG RPN2 KIAA0319L TCF4 UPP2 PLEKHD1 TBC1D15 CFAP70 ARHGAP31 SEC23B CPEB3 SLIT3 DTD1 IL4R PRKCE RIMKLA ANLN FAM204A ATP6V1C1 MTMR7 GRK5 TACC1 NAV2 PLPP4 PMEPA1 RLF NOS1 GLIS3 CDH13 ZNF202 NUP214 ELOVL7 CSTF3 PLPBP CSMD1 TSC22D3 SOX13 CHCHD3 TLE2 KCNH5 GBE1 SOX6 RIMS1 MACROH2A2 JADE1 UNC5D UBR4 ABLIM1 ST3GAL2 DESI2 CACNA2D4 ADAM17 TRERF1 SCN7A LYRM9 PSD2 AQR HIVEP2 DCC CRACD CORIN ROCK2 GPHN KHDRBS2 OBSCN UPF2 UBE2R2 SPATA6 EMILIN2 TSHZ2 MEP1B ASB13 FBXO9 USP32 ANGPT1 UNC79 ADAM18 DCAF10 PCDH15 MCTP2 FAM13C REPS2 CAMK4 BMPR1B ZNF665 PTPN22 KCNK9 TOGARAM2 SPON1 NRG1 DLGAP1 SERINC5 IDE RUNX3 PRIM2 HEATR6 COL21A1 RANBP9 TTLL9 BRINP3 PLA2G4A SMAP1 DCLK1 DPF3 CACNA2D3 CAAP1 E2F3 BTD ASAP3 IMMP2L NPAS3 ADTRP SACK1B CUBN ETV1 INSIG2 ZCCHC4 CEP112 IQSEC1 OTOF RIPOR2 PHYHIPL AGBL4 MXI1 DDIAS CWF19L2 TENM4 STOML2 GRIK4 PDX1 MBOAT1 BOP1 GFRA1 LRRIQ3 RORA ITGA11 USP14 TOPAZ1 ZFPM1 GOT1L1 ACSS3 MYO3A FGF14 DDX54 KLF6 ADARB2 ALKBH8 TTC28 LRP2 TAF3 CNBD1 ERICH5 BEND7 PALMD RALBP1 RECK KSR2 NEK11 PLD5 CD5 TMEM140 CLOCK FGFR2 ZSWIM6 ERBB4 FYB2 CAMK2D GFOD1 CSPP1 FAM107B PLXDC2 TRDN ATP6V1A PITRM1 SFRP1 USP2 CCDC178 MCU ARB2A GPAT4 THAP6 PKHD1 SBF2 TBC1D10A NELL1 ACSS2 BHLHE40 CHEK2 FHIP1A ACTL6A GLCCI1 MMGT1 NBEA CDK17 LETM2 ANK1 VWDE CCSER2 C1orf146 WDR44 MYOM3 CAPN9 MDGA2 TIAM1 SPCS2 SLCO1B1 THAP12 HEATR5A FGD5 TRPS1 STYX PREX2 NXPE1 KLHL1 ELOVL2 CLNK CNTN4 EGLN3 NPFFR2 TTC23 AKAP6 CNTN5 RUFY3 PPP3CB THSD7B GNAL PLCL2 ADCY2 FAM177A1 DCDC1 PPARA PPP2R5C EFHB VPS13B MACROD2 GRHL2 PCLO PTEN ADGRB1 PSEN1 ZMYM6 CNGB3 RB1CC1 AGXT2 DCUN1D2 PRR14L EPHA7 LPO ARHGAP42 MTBP HELB SRGAP3 FH ZNF280D RAB11FIP1 TVP23A RAD51B PTGER2 ADRA1A SLC5A12 SF3B2 HMGA2 TMEM71 SOBP NRXN2 CCN4 ZMAT4 FGF13 TBX19 ATP11C N4BP2L1 SCLT1 SLC39A9 WWP2 PHTF1 ARHGAP32 ITSN2 NECAB1 DGKB MTTP MITF TET1 NUP107 SYF2 RFC3 SEC23IP CMC1 MICAL2 LUC7L3 CHRNB3 GRIP2 PRKD1 RRP9 ADAM12 E2F7 DHX37 COL4A5 AGPAT3 AOAH INPP5D ROBO2 PIP4P2 CARD11 HERC4 OS9 RNLS SHTN1 PLCB4 ITGBL1 SH2D5 PTCRA NUBPL IGF1R BCHE PRF1 SULT1B1 DDX42 LHPP LARP1B ERCC4 RYK LRP1B BBX PPFIA2 CCSER1 GPT2 ADAM32 GATA6 GREB1L ESF1 TASP1 SNX29 NR1D2 GRIK2 RNF32 HACD4 UBR3 SFMBT2 COLQ PPM1E METTL25 IL1RAPL2 MYO5A RUNX1 SLC2A2 HM13 HIPK3 PRKN IL11RA PCNT PTPRU TTLL11 PRTFDC1 DNAH12 JHY ASAP1 CCDC73 ZNF839 PPRC1 TMEM117 ACVR2A TRHDE COL12A1 PAK5 KDM1B SIK1 ZEB1 SLC16A12 GPR19 IKZF4 EVI5L LAMA1 TECTA LINGO2 LSM3 RPS6KA1 MLIP DDOST IL12RB1 TTI2 PRR11 BARX2 MAP3K3 SIPA1L2 VGLL3 RIPOR3 OXR1 ST8SIA2 WIPI1 PRKG1 TEK ALDH5A1 PEX14 TNS3 NEU2 ATAD1 DEPDC1B PLEKHA7 TMTC2 C14orf93 SHANK2 PLXNA4 CSMD3 PPP6R3 ADAM9 MYO16 FTO KNDC1 OXCT1 CCDC186 USP44 KLHL32 CNTN1 HDAC4 USP24 ATF7IP PAX8 DEF6 FOXP1 MTAP WFDC8 ATG5 MYO6 CPNE9 CYP27B1 DPP10 MAML2 BRIP1 CDC14A CNOT2 SLC37A3 IMMP1L LDLRAD4 TCEA3 LIPK NTM LMBR1 EXT1 ZNF398 DLG2 PLEKHA2 BICC1 RBMS3 BLTP1 SCML4 EHBP1 FILIP1 PIK3CD SHISA9 AGBL1 GPR26 NEK10 PREP RAD51C IKZF5 UGT2B28 VWA2 NCAPD3 CTNNA3 DOK5 ADGRE1 CARMIL1 ZNF704 KIF6 MID2 SLC41A2 RGS7 STX8 RYR2 MYRIP RNF13 TMEM59 CCDC172 SMAD3 RCC1 PHACTR1 ZNF608 DDHD2 STRN3 CPB1 KIF16B CDH23 POGLUT3 PUM1 CCDC150 ATP9B GLIPR2 CA12 GALNTL6 TGFB2 CADM2 ANK3 BMPR1A PDSS2 DAB1 DACH1 ADAM2 TBC1D30 PHIP SORCS3 BAG3 RGS9 PLXNC1 PTER MRPL21 RAB3B FBXL13 STXBP6 BTC ARL15 ZNF438 HSPA12A OBI1 TCP11L1 QSER1 HECW2 GAN C19orf53 APTX GLIS1 DEPDC5 MSL2 JMJD1C PPP4R1 KDM5A AGPAT4 BBOX1 GNG7 LRRC1 SMC3 GCLM DECR1 ELK3 SAXO1 AFG1L LPIN2 GALNT2 TSC22D1 KCNQ5 ALG12 C10orf90 GABRB1 ATG10 PYGO1 ADGRB3 ARHGAP10 MKKS INTS2 ANO3 SLC1A2 NSUN6 PCSK6 PAH NFATC2 ROBO1 SULT1E1 KIF24 IRAK2 ATE1 LRCH2 SMARCA2 FGFR1 BCAS1 COL24A1 MAN1C1 PSTK PTDSS1 FRY WWOX IL5RA LUZP2 NXPH1 EPHA3 TEX2 EXTL3 JAKMIP3 ENTPD1 THRB DNMT3B AP4M1 NTN1 CACNA2D1 PAQR8 POFUT3 TRNAU1AP CD164 CARD14 ZNF385D SMTN ARMCX5-GPRASP2 IQCH NTRK3 EXOC1 CIMIP6 ZDHHC14 RERE CTNNBIP1 EMC8 SLC22A15 CDH4 PDZRN4 KIF2A MINPP1 CRPPA GLI3 PANK1 FGL1 CNTNAP2 USP3 CDK6 EFHC1 ITGA3 TRIM24 CCAR1 SAXO6 ABCA10
Column: emmm0007-1034-sd5.xlsx-Sheet1-Unnamed_17

Paper: PMC4551342
